Paper: PMC8967981
Gene lists read by software from the paper's tables and supplementary files (Rummagene). Names were converted to human gene symbols, whatever the organism studied; row order is not kept.

Column: DataSheet_1.docx-5-Category_Gene_name
Caption: Immune signal pathway and screening of differential genes  Click here for additional data file
Genes (27): CASP3 CCL20 CCL28 CCR4 CD86 CMKLR1 CXCL10 CXCL11 IFNAR2 IL10RB IL15RA IL2RG IL6 IL7 IRF1 IRF3 IRF4 IRF7 IRF8 MLKL MMP2 MMP9 NFKBIE STAT1 TNF TNFRSF6B TRAF2
